Paper: PMC5108979
Source: Rummagene, which extracts columns of genes from supplementary tables. Genes are given as human symbols even where the study used another organism, and not in the table's order.

Column: WJGO-8-772.nxml--Gene
Caption: of secondary mutations in plasma can modify the treatment strategy for those patients (Table **2**)  Gene mutations identified in ctDNA of patients with tumors of the gastrointestinal tract and their correlation with possible clinical implicationsKRAS/NRASBRAFMETHER2EGFRPIK3CACkitPDGFRA
Genes (6): PIK3CA, MET, BRAF, PDGFRA, EGFR, ERBB2
